Paper: PMC9297641 (part 66 of 92)
Source: Rummagene, which extracts columns of genes from supplementary tables. Genes are given as human symbols even where the study used another organism, and not in the table's order.

Column: 12920_2022_1306_MOESM3_ESM.xlsx-GO_gene_sets_used_in_the_GSEA-Unnamed_185
Caption: Additional file 3. GO and KEGG gene sets used in the GSEA
Genes (681): MAP2K4, PTEN, NDUFS5, PCSK6, TERT, RPS25, RAB4A, TLR8, SKI, DAP3, FZR1, MEIS3, SHMT1, INPP4A, ZBTB7B, UPF3A, ALS2, NEBL, TGFB1, ZIC2, EIF2B4, KCND3, RYK, VAMP2, FOSL1, LRP6, ELN, WAS, RSAD2, COL5A1, PSMB5, PREPL, POLE, CLCN5, RDH12, ARID5B, PPP1CC, C3, MRPL38, PYGM, STAR, MAGOH, SUMF1, EMG1, EZH2, TP53, CDKN2C, DNM1L, SOCS3, SDHA, PHYH, HTR7, TBC1D24, MAP1B, TNFRSF13B, PSAP, RAB5A, VPS37A, SUCLG2, ATP8B1, SPINK2, PSME2, PKN1, FBXO11, BAG3, CRTAM, DDX6, FANCL, PSMD13, TNPO3, PRDX2, TPD52L1, CASP4, RAD21, NUP98, WDR45, DYRK1A, GTF2E2, SQLE, ATCAY, WT1, TBC1D23, PIGM, VPS35, CPT1C, PACS1, ASH1L, NUDT1, LTBP4, P2RX7, MAPK8, PPP3CB, PRKCD, MCEE, RING1, LMNA, GATAD2B, PDE4B, BCAP29, ANXA8L1, LPIN1, NEK1, KCNQ1, ARHGEF2, SON, ROCK2, G6PC3, SRPK1, TRIP11, PIK3R1, BICD1, NANS, CUL1, MECP2, PTPN11, SKIL, UVRAG, TRAIP, BAD, BGLAP, SERPINB5, TYROBP, SAFB2, RIT1, TRPV6, INSR, RUNX1, ACTB, CALM1, BUB1, RAI1, JUND, HADHB, SUMO2, PPP1R12A, DOCK10, COG1, AGPAT5, SPINK9, YOD1, MLLT3, OPA1, SEMA3E, DSP, EOMES, SLC30A1, SLC39A14, TPM2, AKTIP, PREX1, MKKS, UNC5C, NEXN, GLDC, ITM2C, MITF, NFE2, PRKAG1, SIPA1, EIF2AK4, PCCB, GOPC, ABCD3, TOR1A, RPS15, HOXB3, IMPACT, PMM2, KISS1, RBM28, CACNA1I, SMARCB1, SCNN1A, PRDM10, TBL1XR1, PIK3CG, RREB1, NCOR2, PPP2R5B, ERCC6, PIK3R2, NEDD4, F11R, CHEK2, NEB, SLC25A11, SATB2, SH3PXD2B, NEDD9, SIAH2, MAPK1, COL9A3, SCN9A, PMCH, HOXA7, CHD7, CIAPIN1, SMARCA2, PSMA4, SLC7A1, YTHDC1, MRPL44, SPHK2, SFXN1, CUL3, SPTBN2, NSF, SMPD3, SOCS2, NOL10, CHRNA7, PLP1, PPP1R3B, KEL, TRIM46, KCNE1, NCF4, SH3KBP1, PTX3, EXOSC1, LUZP1, PHF23, PLSCR2, MYOC, GRIN2A, KCNH6, TNFSF13, ZNF81, MAPK3, CD302, MTMR9, RNF113A, FAM50A, SMAD3, ATP1A4, SDHC, RNF8, ACSS2, MYO9A, PRKCI, MFN2, NPY1R, FANCF, FLI1, RPS28, CDK5R1, ARSB, SLC1A2, PCSK5, MAFB, TJP2, PSMD7, CAPN3, CDC20, RNF14, LOXL3, FANCE, MAPKAPK2, PNPLA2, MASTL, KISS1R, MNAT1, RCC2, RIPK1, DPM1, DAG1, PINK1, LGALS3, MAFK, VCAM1, SEMA4C, RBL2, LTF, CASK, RIC8B, ADIPOQ, CD74, NEFL, TBX19, BMP2, PROS1, VIL1, PEX13, CHST3, UBE2N, OR5D16, CTNNB1, ECEL1, CNOT3, MYO9B, IKBKG, GTF2IRD1, KCNN3, NFIC, SLC12A6, CLCN7, CALB2, LBP, NUBPL, PTPRS, SHCBP1, IVL, ENPP1, ABCC6, HTRA1, LANCL3, PSAT1, FBXW11, RPL18, RAB11FIP4, NLE1, TNKS, SLC7A5, MRPS25, EBP, IL12RB1, SMARCE1, TGFBR3, RAB3B, NUCB1, TEK, ING5, TNFSF14, PPP3CA, TTYH3, TBX3, BMP6, CUBN, MYH6, CASP8, CD79B, ALG14, DLD, SNRPB2, SLC39A4, GLI3, EFEMP2, USP44, SOX10, HAVCR2, PLOD1, NDST1, HLA-DPA1, RPL31, FOXK2, FOXP3, CDC16, FIGNL1, PSMC6, MAP2, KCNK10, PRMT8, BCAP31, PPP2R3A, SOD1, C5, GATA4, PSMD9, NPHP1, NOS3, DHTKD1, GPX4, LFNG, PHEX, IFITM1, C1QBP, SLC22A5, GABRA5, IQSEC2, PLN, GPC3, EDNRB, RRAS, MAPT, DST, NDUFV2, ITGA2, AIFM1, WNT10B, NEFH, CTLA4, FSCN1, PPOX, FBXO38, LIMK1, AAAS, SLC25A19, DKC1, USP9X, PXK, FZD2, LPIN2, PDHA1, RIPK4, WNT7B, MUC1, BAZ1B, BMP5, DHODH, EIF4G1, VHL, KL, GJB1, IL1B, LEMD3, ATR, ARID1B, CD28, SRI, ATP2A1, SYK, BTRC, NDFIP1, PRKAG2, PDXP, SMURF1, TCF4, SPAG1, ATG5, NDUFB7, UBAP2L, NFE2L2, TGFBR2, LIF, PDE6G, RHOB, ACSL4, IDH3B, PRSS12, RNF150, TAX1BP1, MYOG, LEP, YIF1B, P2RX5, ACVR1, NDUFB8, IL4, CRB1, HYLS1, ABCB4, PEX19, MCM8, CCL19, CNTNAP1, PSEN1, HCRTR2, APP, PRKCA, PPARG, NPPA, SEMA5A, IL10, NOX3, WDR35, NNMT, TM9SF4, BLK, CCL21, EDEM3, PDE6D, FOXP1, GTPBP3, DLG3, MMP2, RB1, FKRP, NKX3-1, PAX8, PODXL, FCRL2, SLC11A2, PEF1, ADAR, ATP2A2, MICAL1, UBL5, RAB37, RAVER2, DGAT2, C1R, MAPK10, TUBA1A, GPC4, MID2, BCAM, TOE1, BECN1, TSPO, MED12, IFT80, DYNLL1, POP1, LAMB2, MYLK, ACD, PIK3CA, GABRD, UBASH3A, USP8, TAS2R14, TRMT5, PRTN3, TBX20, NOTCH2, MFGE8, SPP1, DES, MED28, KALRN, MBTPS2, BCL2, OXCT1, IL5RA, PLCG2, CNOT1, DKK1, BDKRB2, AP3B1, NBN, CALM3, ZC3H12A, DHX16, STXBP1, NUCLEOLIN, RTEL1, MMACHC, CYP17A1, TGFBRAP1, LRRK2, PIGV, OCRL, MFN1, KIF5B, ZFP36L2, POU2AF1, STK11, SLC35A2, ARHGAP4, KIF1B, INPPL1, NPFF, TRMU, CD177, BCORL1, ZCWPW1, FLII, SNRPN, TGFBR1, MCTP2, KRT6A, CASP10, ABCE1, NRAS, TSEN34, SLC35D1, COPS4, WNK1, MSH2, TRIP13, FXR2, PINX1, CLIP1, RRAGC, PRKAR1B, CCDC28B, FANCC, PRNP, SMAP1, ARSG, TLR4, PTPN2, RNF6, SHOX2, SLC18A1, ERRFI1, TFAP2A, TBCD, ACTL6B, PTPN6, SLC25A24, RDH5, MYOCD, SLC9A7, FOXH1, SPTBN5, PTPN22, SLC37A4, PPFIA1, CDK5RAP3, SKAP2, RHBDD2, MAP3K7, ADAMTS10, MYOT, TPR, POLR2D, INSIG1, TMTC3, ATP2B4, COL1A1, COL1A2, EXOC8, RBX1, JAK2, OGT, OXTR, NT5DC3, DOC2B, RERE, PPP1R3A, IMPA1, NTNG2, STMN1, FKBP6, ATP6V0C, ARMC10, DOCK6, CASQ1, PDPK1, NUP153, STAG1, SMAD4, AMMECR1, CACNA1D, BCR, CST7, MTNR1B, C3AR1, CIITA, LIME1, TRIAP1, IL6, ERCC5, CD47, RPL26, SIX3, TNF, DERL1, FBXL19, NDEL1, SLC6A2, PORCN, CBL, LAMB3, FAT4, ISL1, HADHA, RNF135, RFC2, TRRAP, LINS1, BDNF, NKAP, SLC9A4, TRIM8, GATM, GCH1, FANCG, FLAD1, VAMP8, SLC2A1, DYSF, JPH3, REN, ITGB4, KBTBD8, PLA2G4A, SRC, CCNB2, P2RY8, TLE1, FREM2, MEF2C, SORL1, EXOSC5, PAK2, MTMR3, TESK1, FAS, XBP1

Column: 12920_2022_1306_MOESM3_ESM.xlsx-GO_gene_sets_used_in_the_GSEA-Unnamed_186
Caption: Additional file 3. GO and KEGG gene sets used in the GSEA
Genes (672): RIPK4, OR4F29, CNTNAP2, ARG1, MYH10, NME1, PDGFD, STK17B, COG1, CASQ1, MECP2, NDUFA10, CEACAM1, PSEN1, MAP2K2, PEX3, FAM111B, RBM28, TIMM8A, STX16, PPP1R10, PKD1L1, CCNT1, NDUFB10, GATAD2B, MED12, NR2F2, RASA2, DYRK1A, FANCA, PLA2G3, KRT9, B2M, LYN, NEUROD2, S100A10, IFT54, TEK, JAG2, PLCG1, ELMO2, PSMA5, PROC, HSP90B1, CALM3, CTNNBIP1, ISG20L2, PPP2R3C, SEMA3E, ASXL1, RRAS2, SMOC1, PKD2, ERCC2, TSN, MDM2, ERLIN2, P2RX7, DOCK6, MMP2, TOR1AIP1, TGFBR2, TCF20, OAZ1, BECN1, COL6A2, ZMPSTE24, UBE3B, FASLG, ASXL2, MYOD1, CTBP1, ATP2A2, LIMS2, ZNF668, LAMA2, PSMD10, SCN10A, PDPR, NUP107, CAMK2D, METTL3, C9orf72, NOS1, SPSB2, EEF1A2, SLC25A4, USP9Y, MYH9, USP42, MTCP1, CLCNKB, PPP2R5A, SCNN1B, ATP8A2, UBE2T, CALM2, CXCL11, SREBF1, ADARB1, GALT, CHST3, PSMD1, IMPDH1, MRAP, BMP6, BAX, SCN4B, BGN, ZNF580, NUP133, GBA2, FOXP1, SSH3, ATR, MITF, ENTPD6, RHBDF2, PINK1, MEF2D, LGALS1, PTCH2, MYBPC3, CUL7, MRPL24, SCNN1A, VEGFA, PPP2R1A, TCF7L2, CARD11, TIAM1, CACNA1E, PANK1, ARL3, PPP1R9A, PSMD12, COL12A1, BCL11B, FKRP, GABRA5, PAQR8, USP9X, SERPINI1, MYH3, CPAMD8, THOC1, TRAPPC4, PTPN1, SPATA2, AFG3L2, RERE, HMGCL, YWHAB, RP2, CEP164, KIF5C, DOCK7, WDR41, SLC1A3, PDE4D, KIF15, TFRC, CSPP1, PIGV, NAV3, ITGA1, CTDP1, NOG, GRM8, RPS15A, PRTN3, RAB5A, CA4, PRKAR2A, SLCO2A1, SHH, SLC30A3, SOX4, ASF1B, BCL6, SUCLG1, USP47, SERPINB9, VIM, RPL35A, LRFN3, PSME1, NPY2R, AFF4, DDX6, AP4M1, PICALM, LRPPRC, C6, CENPF, ATRX, PEX14, HAL, NRAS, CDK5RAP3, PPP1CB, PEX13, HKDC1, MMP26, RPS6KA3, KLK1, ATP6AP2, FYCO1, RSPRY1, MAP1LC3C, BMPR2, TNFRSF1B, TRIM5, NEB, MMAA, HEXB, ADAR, PSMD9, IRF5, CPNE6, IQSEC2, PER3, NDUFAB1, SPP1, FLI1, MYO9B, JAK3, CD180, PNOC, ADIPOQ, CPZ, BAP1, SUOX, SRC, PSMB6, PIK3CA, DTL, AK3, SRD5A1, NEFH, SPOP, CNOT3, MAPK9, RELA, PARP9, VAMP8, C3, PLSCR3, CA2, LMOD3, DUSP16, CDH2, TRIP4, NOLC1, KCNJ8, NUCB1, HAP1, HECW2, TNFSF12, EIF2AK2, SLC2A1, PTPN11, GTF2IRD1, ARHGAP4, HCN1, IGF1R, PLP1, PIGT, ST6GALNAC5, NGLY1, BLZF1, LLGL2, IRS2, TREM2, PPCS, NOTCH1, NF1, RBPJ, BBS2, PIK3CD, KCNJ2, PPIB, SMN1, MAK, TICAM1, CNOT4, NFE2L2, MYO10, PDE6G, CDC23, BAK1, MARK1, ZDHHC11, CNOT2, PPP3CA, TRPM2, MAP3K9, PTPRC, TK2, TAF3, RPS26, PCM1, HAVCR2, RAB13, LDLRAP1, B4GALT7, RLBP1, PRKCD, FBXW4, ARMC10, SLC6A4, HIRA, CASP1, TLR2, CD3E, TBC1D22B, ILK, LCK, MAPK3, IL4R, WNT11, SMARCA5, AGRN, CYP27B1, LMAN1, STS, PKD1, ANKRD11, RPL3, VAV1, OR8H3, NOX4, RAD54B, RNF31, PIK3R3, RNF8, SYK, BRIP1, SPAG1, SOS1, GNAS, IFT74, C1QA, GPR174, PARP14, PYCR1, CP, CEP192, IGF1, YTHDF2, TSR1, CDT1, TPM1, ITGA4, SCG5, MTRR, MBP, NPC1, IDS, KIF14, PSMD8, ZBTB20, ATP6V1C1, ATP6V1D, MMP14, PDE2A, MRPL36, RIPK2, PRMT2, ERCC8, IL6R, FLNB, SOCS5, LIN7C, LDLR, MVK, SFXN5, KSR1, LIMK1, PPP1R12A, BMX, SDHD, CWF19L1, SATB2, FURIN, TTN, RECQL5, CRTAP, KCTD7, CD81, PIK3C2B, TRIP11, C5AR1, CDKN2C, MAD2L2, BDNF, RPL10A, FANCG, PSD, PUM1, TAF1, CDKN1B, TUBB, CSNK1G1, MTHFD1, PIAS2, SDCCAG8, MTMR8, APEH, USP45, CUL3, NUCB2, FBN1, MARCO, ZNF41, ARRB2, GCM1, DRG1, ZNF408, ETNK1, STAG1, MAP1B, SLC5A2, REEP6, PIGM, RPS27, SNRPC, ATM, MAP1A, RASSF5, GTF2H5, ZFP36, FGF23, ST8SIA6, FGF17, ASCL1, COXFA4, ZMYND10, TMCO1, PTPRZ1, TMOD1, IDUA, MAPK8IP3, GABRD, CD4, PRF1, SRPK2, CORO1B, DARS2, SLC18A2, LSG1, PAK3, AGTPBP1, PEX11B, C12orf43, MTMR2, TSPO, INPP5A, KLHL7, EIF2B2, INPP5E, PTRH2, CRB1, NTF3, ABHD6, ERCC5, RNF126, SNX1, TRIB3, PTEN, TMC6, NEO1, GRN, COG4, SSH1, YY1, TNFSF9, CREBBP, RPL15, SLC38A1, ACTN2, LPXN, VBP1, TACR3, PEX1, PAK1, ARID1B, MSN, TSEN54, VANGL2, RBM4, ISCU, DUS3L, MAP2K1, MID1, WWOX, DVL1, MSX2, TBL1X, GRIA2, ODAD4, TGM2, GPR101, CCND1, WFS1, ELOVL2, FZD2, SRI, NFKB1, SRY, KLHL17, FGFR3, ETFB, PKN2, TLX2, PAX2, INPPL1, ZBTB7A, SLC10A7, ASNS, ATP10A, OGT, CDC42, MCM8, CCNB1, MAPT, IFT20, SIRPG, INSM1, ITPKA, GLI3, SHMT2, CD1A, HK1, RFC2, FRMPD4, PSPH, PIK3CB, COLQ, TMBIM1, ITGA2, BAZ1B, UMOD, ZNF335, MAFB, GPAM, BUB1B, LPL, COL10A1, ZNF462, BAG4, CACNA1H, CEP290, GPR42, GDAP1, ABHD1, PDP2, DPPA3, CNOT8, DDR1, FH, PIN1, CNTN2, MAP2K3, G6PC2, ROCK1, TRIP13, RRAGC, TMEM126B, ELN, KCNIP2, PHOX2B, BAG5, SH3KBP1, KCNH6, NDUFB8, CLTC, YEATS4, GALNS, NCK2, ADAMTS10, SMPD1, PIK3R2, RPL5, TLE2, MYO18A, EIF2AK3, NEK1, SLC11A1, DHDDS, KIF13A, RAB2B, ASPM, RAB11A, GPC1, PRNP, EPX, HLA-DPA1, ZFYVE19, SKIL, FREM2, EPAS1, NDUFA7, CHD7, NPM1, IL2RB, CD74, NPPA, GPR173, ALG1, RBCK1, IKBKG, TP53INP2, ACSL5, RPS27L, PRKAG2, CLEC2B, DNAJB14, CD96, APOA1, TERT, ATF3, DMAP1, SMU1, FERRY3, NANS, NTSR1, TRAF2, RAB5B, TRMU, LEF1, PPARG, RBBP8, MGAT2, NDUFB11, ATAD1, HADHB, TPM2, LEP, SUMO1, CCL21, RAB11FIP1, NHERF1, NLN, GPX7, CEACAM6, IMPA2, CREB3L2, PDGFRA, LHPP, SNCA, PFN1, NCF4, SHC1, STC1, STAC, GATA4, RRAS, GCC2, NDUFS3, RFX5, NDUFS8, TBCD, UVRAG, FLNA, UGP2, HPGD, NDFIP1, POLR2F, MAP4K3, NOL9, CCR2

Column: 12920_2022_1306_MOESM3_ESM.xlsx-GO_gene_sets_used_in_the_GSEA-Unnamed_187
Caption: Additional file 3. GO and KEGG gene sets used in the GSEA
Genes (672): BGN, SRF, ARG1, KRIT1, NEDD4, FRAS1, PLTP, PPP1R3D, STUB1, CD3G, CBX2, ANKRD11, PROS1, GABRD, PSMB7, LMTK1, SATB2, PBK, PRKACA, PARP9, PRKAR2B, PIGS, PPP3CC, ABCB1, MAP1B, INCENP, PCSK6, SLC11A2, SPI1, KLHL7, TMEM126B, CRB1, TIMM8A, RAB33B, BRCA1, ALDOA, ACO2, TMCO1, PSMD11, PPM1D, LANCL2, MIXL1, KRAS, ANAPC1, MEGF10, CAV2, TRHR, USP6NL, STK17A, CHD4, CHRNA6, PDGFB, SCNN1A, WNT2B, TBX18, PKD2, FGF17, RPL3L, NOS1, MTMR8, USP48, BAX, JUP, EP300, SOX15, SLC35B2, ALG9, TRPC1, HACE1, CNOT3, ACAD9, PDE4C, PDE6D, MSN, RHAG, DLG3, HCN1, BIRC6, MAP3K11, GM2A, CDH1, TMEM127, MAN2B1, TNFRSF4, STXBP3, GTPBP3, EPM2A, RPS29, DDI1, MAP2K5, FRMPD4, PURA, SLC39A13, TLR7, IMPDH2, TCP1, FLI1, NDUFB8, C1RL, SOX6, RUNX1, GNG2, GJB3, PSMD6, RPS6KA4, XK, LGR5, SLC35B4, HMGCL, GADD45B, NPM1, RBCK1, OTX2, RNF113A, PCCA, INPP5B, YBX2, PIK3R5, WNT16, TLE3, TRAF6, MID2, HAP1, NPHP1, SUCLA2, PACS2, TKTL1, ZNF669, SNRPD1, RNF8, TLR2, TNNT3, SPTBN4, RCN3, STAT4, DNAJC3, RPS16, CUL4A, CASQ1, RBM8A, BTD, IGFBP3, PSMA6, COX6B1, WDR26, PAK1, NHERF4, CCL25, DYRK1A, SP5, NLGN4X, MTA3, MYL2, DDX6, PAFAH1B1, LAS1L, BCL6, BMP7, SMAD4, SEH1L, MYBPH, NEUROD2, MAFB, CANT1, ELN, IKBKG, HCK, GHRL, ZBTB20, CACNB3, ZP3, RPL27, TRIM5, NUCB2, TBX20, GPR107, NF2, NRP1, RAB8A, IFT88, NTRK3, EZH2, MYO9A, DGKZ, UCHL1, NTRK1, RAF1, MLH1, CD36, DAG1, REEP6, KIFC3, TMSB4X, VPS37A, COG3, RPP21, DTWD1, OSGEP, SPIRE2, EIF2B5, MAP3K7, PML, DPM2, SLC39A4, OTUD6B, STIM1, NDUFV2, VBP1, CASK, MAPK13, NFKB2, SNRPB, CLDN5, SRD5A2, PHYH, USP18, KLF9, PSMD9, KRT10, CDC14B, PSMD2, KCNK16, CLIP2, POPDC1, N4BP1, SNX2, COL17A1, JAG1, MTMR9, CPNE5, FBXO7, FZR1, FGF18, PKHD1, AQR, NAGS, PPP3CA, TNFRSF14, REN, CDCA8, NOTCH1, NEK2, GUCA1A, WDR19, KMO, KIF11, PMM2, FADD, RDX, SON, TNNT2, CAMK2D, ANTXR1, LATS1, CA1, RDH8, ZSWIM6, SCN9A, CHD7, RPS6KL1, PRPS1, VCL, PIGC, DTL, MINPP1, OGT, MMP14, ATP1A1, PSME2, PIGR, EXO1, PHEX, KIAA0753, PKD1, STK11, PODXL, INHBB, NRAS, BBS1, DDI2, IL6, SMARCA4, CLCN7, TRIP13, TRRAP, AVP, CD177, IL6ST, SMN2, YWHAE, RREB1, LGALS9, MAD2L2, B2M, BRIP1, TGFBR1, P2RX1, ATP6V1E1, ERLIN2, PIGN, GABRB3, POLG, MYOT, KIF3B, CRLF1, SLC2A1, CFL2, FGFR3, BRCA2, FYRD1, SH3BP5, NEK9, MAP3K5, C4A, KIF9, PAWR, RBL1, POLR2G, CTNNB1, PIK3R1, PDE1B, PAX8, TAF15, APEX1, SHC1, NME1, TBCD, DCTN1, NDUFC1, OVOL2, PLA2G4A, NPR1, PTGER4, RIF1, SLPI, MYCN, FFAR2, P2RY12, HOXA2, STAG2, INPP5E, BNIP1, RNF2, PRKAR2A, PPP2R5B, PARD3, PTPRC, SERPINE2, SQSTM1, ITGA2, DNAL1, NSUN2, SEC24D, CLDN19, APC, NF1, RIN2, DHDDS, NR4A2, KIF5B, NFKBIA, TBCE, SAMD9, RPS28, PPP2R3C, KLK2, KCNN3, CASP9, TCOF1, APBB1IP, RAB5B, TFDP1, PSME1, OR5T3, XYLT1, PIK3C3, SKI, TAOK2, GPR161, WNT10B, CHKB, BCL2, PKP2, PEX12, RIT1, MAPK3, TOP3B, ASAH2, MPV17, MMAA, WAS, THBD, PIGQ, MYOCD, SS18L2, SEMA5A, NR1H4, CHRNA9, TANC1, ATP2A3, FLNA, SULF2, PER2, FOXRED2, AP3B2, CAT, ATP8B1, COL11A1, CAMK2N1, IMPACT, LRP1, LIMS2, SLC37A4, ATXN1, ATM, FH, GMFG, ULK1, RAD51C, TNPO3, CUL2, NR2E1, BBS4, PTCD2, BMP2, GPAM, MLLT3, SLC2A4, SLC25A1, IL1B, GNB5, RAB11FIP1, AZU1, NDUFB10, TPRKB, PTGS2, POLR3H, RERE, ROCK1, PPP6C, ZBED2, MTHFR, PACS1, POMGNT1, PURB, DNAJC13, CDC25B, PEX6, AP1G2, MAP1LC3B, FGF23, CCND2, BCR, IL27RA, PBX1, PIK3CD, ISG15, MAOA, MDK, PARP10, PLSCR4, SOX4, SH3BP5L, MBTD1, PREPL, RAP2C, PPP1R2, RELN, MTM1, THBS1, CAV3, HSPB1, PSAT1, OXTR, REST, PRKCG, NTRK2, MECP2, NR1H2, BMPR1A, SLC27A1, SFPQ, TPM2, ACADVL, TSNAX, OPA1, MAFG, MYH3, SMAD3, NOTCH2, GLI3, RFC2, PTPN12, ATXN3, ARHGDIA, PEX3, KCNMA1, SRP54, STOX1, GALNS, ATF4, LAPTM5, FTSJ1, PIGV, ACTL6A, PTEN, TTC8, COL12A1, MED18, C5, TF, CD1C, CCNT2, PPP1R12B, SMURF1, MMP8, HSPA1A, TSEN2, PTPN11, WDR4, ELOVL1, DRG1, CCL28, ITGAM, ZFYVE1, CTLA4, LCN2, ASXL2, SCNN1B, PITX2, SMARCB1, GRIN2A, TIMP1, LFNG, TSC1, PPOX, SPRR1A, LDLR, PPARA, HIRA, PLCG2, ATF7IP, ADAMTSL3, CCL21, TWIST1, HYLS1, CRADD, SRPK1, RAC1, SMOC1, FOXH1, COX5A, TRAPPC6A, NLGN3, AGTPBP1, USP8, TGDS, TGFB1, RPS6KA3, ROCK2, ZCCHC3, CD74, AFG3L2, DNAI1, NCF1, MITF, RNF125, PDGFRB, APBA2, RPL21, ENG, VPS33A, BRAP, PARN, PIGH, STX19, TREM2, ACTL6B, CA6, LRRC8C, CLIP1, LRRTM4, ACVR1, AUH, SMARCC2, NFIB, VDR, PTS, CDC23, FZD2, SEMA3G, NIPBL, LLGL1, ITGA3, HIF1A, RGS18, SH3KBP1, LRP8, NEDD4L, JMJD1C, SAR1B, VAV2, CCR2, TK2, LEPR, HES6, TBC1D19, NPR2, TGFBR2, APLN, SCNN1D, CD28, LMAN2L, C5AR1, LPIN2, MRPL34, PDE6H, AKR1D1, GCH1, CTSF, CASP8, ARL2, RND2, USP35, ZFP36L1, PTPN6, MYH6, SLC10A3, CD96, C1QBP, NOS3, CUL5, MYOG, CPNE1, CDH23, IL1RAPL1, DGCR2, AXL, AK2, USP47, ARID1A, CFC1, PSPC1, NUP85, SLC45A3, PFN2, LAT2, RAB6A, PAG1, PSAP, SLC9A1, SLC1A4, OCRL, DLD, ARFGAP1, EVC2, KY, CD200, CYP17A1, MYO1C, PLP1, MARCO, CNOT1, BCAN, VPS13B, SMARCE1, OPRM1, ZBTB7B, SESN2, NRXN2, SLC22A5, GPT2

Column: 12920_2022_1306_MOESM3_ESM.xlsx-GO_gene_sets_used_in_the_GSEA-Unnamed_188
Caption: Additional file 3. GO and KEGG gene sets used in the GSEA
Genes (662): NUMA1, TNNT3, HTRA2, ARID1A, SLC25A1, C1S, PSMD3, ARF1, TLR9, STK24, RAP1A, EDNRB, P2RX4, HCFC1, PTX3, ATP8A2, SNCA, TRIM52, WAS, BRCA2, S100A10, GUCA1B, AVP, PCK2, ADSL, NPFF, ING2, NTRK1, MORC2, KCNQ3, PLTP, HCN1, SSNA1, SNX6, SNRPD2, TLE4, PEX11B, CACNG1, POLR2H, TOP2A, INPP5D, SLC12A6, GDAP1, RPS20, FKBP14, RIPK2, SOCS1, IKBKG, PLSCR1, CASQ1, IL10, B3GNT5, TRIM67, DLG3, AGL, OR13A1, PUS3, SMO, MEF2A, IFT81, SPAG1, CD80, NIN, CDK10, ZMPSTE24, PMM2, FHL5, RTEL1, NUP188, SLC25A19, PDGFB, PRKCA, LIF, MAPK8IP1, QDPR, SH3PXD2B, ZNF207, COG6, UBTF, ENTPD1, PHKB, CACNA1D, PRKX, PINK1, BAK1, PRNP, TAF7, CDKN2C, SLC10A2, TRIP13, MED28, CYP2R1, RAB27B, HADHB, RNF26, PPP1R12A, SETD3, MLH1, CALM1, CUL1, NTRK2, CAMLG, PKD2, TOMM22, MAPK1, PTPN13, BBS4, RUNX1, IL33, PDE6B, SLC11A2, CD1D, B3GALT6, PTN, ZDHHC18, PSAP, CTNNB1, COL11A1, VCAM1, PIK3CA, DVL3, WT1, DGCR2, DCX, CTR9, CDK5R1, UBE2T, P2RY1, HSF1, SLC8A2, FLNB, SPRY4, BCOR, RAB33B, NEK3, CXCR4, H6PD, UBE2A, BSND, OCRL, NKX2-6, SPSB1, PPT1, DACT1, SESN2, PDGFRB, ADAR, HPRT1, BRWD3, SKAP1, ALDH5A1, KLC2, ZNF556, RIN2, ZCCHC3, ERGIC1, IL6ST, SLC16A12, HSPA1B, RPS17, RREB1, DNAI2, VIPR1, TBC1D2, RAF1, ERF, KCNN3, PHLDB2, GTF2IRD1, HRAS, TBK1, THADA, SV2A, HAT1, LETM1, IRAK1, MOV10, CHST3, SLC9A1, ATP6V1E1, PLA2G10, XPA, IDUA, MYOCD, HSPG2, USP36, PRKCSH, UNKL, TLR8, SRPK2, CASP10, SUCLG1, PAX1, DISP1, INSR, RTN4R, LEP, THBD, GPR161, PRKCQ, REST, FGF9, TYROBP, NOC3L, PTPN11, MTMR2, NAT10, DYM, RARG, ZNF706, IL7R, RTN4RL2, SLC1A5, TMTC3, TNR, RPL26, LMNA, CA2, TRRAP, SPHK2, FOSL1, NRGN, PTPRC, THOC2, PTGER3, MSH2, RNASEH1, TLR4, TFAP2A, PRF1, MAP2, PCGF1, SAR1B, IL10RB, SMAD3, NIPA1, VAV1, TREM2, POR, GNAT2, JMJD1C, BDNF, CXCL12, B2M, POP1, CWF19L1, MYF5, CTBP1, ITGB2, HIRA, RBL2, LPGAT1, MAP3K5, PHGDH, ADIPOQ, SRP54, DNAH5, MPV17, PXN, SNAP23, FAM3B, PARP6, CNOT6, BMPR1A, CAV3, SFRP1, BMP2, MMP1, CRNN, BAP1, PYCR1, SDHB, ZNF462, MYOZ1, PIGR, GALNT11, MYO1B, SCNN1B, BAZ1B, MLLT3, IGF1, GNB4, NRCAM, PIM1, GNPTAB, PKHD1, SLC25A31, ZAP70, TRPM2, PPP2CA, BCR, LZTFL1, ASCL1, GPRC5B, RARA, ARF6, MAOB, CAV1, WNK3, GPR137, BAIAP3, PDIA3, KCNAB2, SFRP2, HCCS, PSME2, PDE6A, MYOM1, USP27X, DYNLL1, AP3B2, MBTPS2, PSRC1, MYOT, PDGFA, TGFBR1, NDUFV3, IL1RAPL1, AP4S1, CD47, APC, NDST1, VAC14, DDO, MFAP1, PSMD10, WNT1, TAOK2, SIRT6, KIF15, NUF2, PSMF1, PJA2, RAI1, BMPR2, FLII, KLHL7, MGAT2, SPI1, PSMB8, RPL10A, CTNNBIP1, REXO4, ATP6V1A, CDK5RAP2, DPAGT1, CALM3, FXYD1, SEMA3F, CACNA1A, OR5T3, CXCL9, TSFM, SET, OGG1, TRPM7, HLA-DQA1, ADAM17, RDX, TRPV6, YWHAB, EIF2B4, NUMBL, CD81, BUB1B, TGFB1, HK1, IL18R1, PSEN1, NOTCH2, NLGN2, TLR3, NDST2, MAP3K1, CNOT3, NUP155, RP9, PIGN, PALM, PRKDC, PAK1, LPL, ANKRD11, CD4, LRP1, SLC25A4, SGPL1, PPP1R9A, WDR35, MMP9, CD19, ZFP36L2, PCCB, GABRD, ECE1, NAB2, PPP3CB, OXSM, PMS2, MRAS, NR3C1, PBX2, GMPPB, VGLL4, SPRR1B, ACVR1B, VCL, ADPGK, PLEK, MBD5, HPS6, MRAP, HCLS1, NR2E1, KCNK17, PTK2, RASA2, PRKCH, GLI3, EDEM3, BAX, NEB, PANK2, ATP1A3, POLR1D, DHH, ATP7A, ATP1A1, MAP2K1, HLA-B, PIGQ, SPRED3, NBN, ATP2B4, TFDP1, UACA, FAM86B1, CNOT4, NPPC, MYH6, PDE4D, CLCN5, MCTP2, MYO18A, PLAUR, BCORL1, ANAPC1, KIAA0753, CDH2, OXR1, OR5M9, MED12, NDUFC1, ULK2, PSMA7, MRPL32, YWHAG, PEX10, CDH1, CACNA2D3, NPPA, GDPD3, SAR1A, RNF135, BAG3, SH3BGRL2, AP1M1, NUCKS1, DPM2, C5, RNF40, PLD2, PRDX2, CHUK, EIF2AK4, ZC3H8, FGD6, SKIL, SREBF1, NOX4, PIAS2, ATP6V0A2, CDC16, CTSK, CLCC1, NDUFS2, DHDDS, DDX6, AKR1D1, PPARG, MRPL45, BST2, ERCC6, IL23A, RIOK1, EDN1, LAMA3, STUB1, IL2RA, NDUFC2, PRKG1, APLN, PEX16, SMAD4, UQCRC1, INS, CPT2, NLE1, ALG12, LRP5, ITGA4, HTRA1, COL2A1, ARF4, CCNE1, PTAFR, PPP2R5C, ARHGEF3, ZC3H12A, BCL10, ASXL1, KIT, DIABLO, DHRS3, SULT1E1, DGKE, RPS29, IQSEC2, SPTAN1, ASCC1, TFDP2, SRC, CD247, NCF2, NSUN2, PLAGL1, ARL13B, TGFBR2, SSH1, COL18A1, RNF113A, RAB11A, CALCA, PSMD12, KLHL15, RSU1, ARG2, NOS3, PIK3CG, ATM, PLA2G12B, AFG3L2, CYBB, OASL, ZFR, ICOS, SERPINH1, PURA, EDA, VAMP2, PLAA, CD74, PIGV, NMT1, POLR2A, SCARB2, RGN, TNFSF4, GIPC1, PPM1F, MERTK, DDX50, CEACAM1, LHX1, SPHK1, TEX264, KRAS, NGFR, ING5, NCF1, NEUROG1, KRT15, TNF, JPH2, CADPS, SOX12, PPP2R1A, RPA2, LRFN4, GDF5, AP4E1, TIMP2, GCH1, SSTR2, KCNK9, RBM8A, SLC25A3, OPA1, MAF, SPG21, POLA1, KIF11, IDS, CDKN1B, ADAMTS10, ANTXR1, NNAT, ALG11, CACNA1H, DCPS, PHF12, CCNA2, CLCN4, PER2, FZD3, IGFBP4, EEA1, MAPK8, SCNN1G, RAB13, GRM2, NEDD9, ITGAV, SARS2, LAS1L, CHMP7, P2RX7, ONECUT2, GSTK1, ERCC4, GPR68, NUAK2, MKS1, PARP11, TSNAXIP1, ACTG2, GPR65, ESR2, CD40, TPM1, VANGL2, STAT3, MIB1, ALX3, FBXW11, MSN, WNK1, SNRPN, NRAS, PCYT1B, MTHFD1, RILP, IMMP2L, NFYB, USP9X, SHROOM4, TP53, CAPN2, NPLOC4, KCNJ10, CHMP6, RPL5

Column: 12920_2022_1306_MOESM3_ESM.xlsx-GO_gene_sets_used_in_the_GSEA-Unnamed_189
Caption: Additional file 3. GO and KEGG gene sets used in the GSEA
Genes (655): KIF11, MAPK1, TMSB4X, TNRC6C, IER3IP1, NMT1, SCNN1B, BMPR2, DNAJB6, PUM1, CBL, OR51E2, ASCC1, VAC14, LGALS1, PSAT1, TRIM21, KRT17, SNRPD3, NEK1, C1QA, HSP90AA1, NPR2, MYCN, NFE2L2, CAV3, NDEL1, SUPT5H, OTX2, RPL35A, PIGN, EZH2, AP3B2, HERPUD1, PIK3R1, COP1, RFC2, KCNK9, IL6, VPS18, ARHGAP19, USP9X, EIF2B4, TGFB1, LMNA, FADD, RAPSN, BAD, RET, RASA1, MUS81, SON, MIER1, LBR, FANCB, PCDHGA9, KIF5A, LRP5, FAS, TLR4, OR11H4, GOLGA8B, CACNG8, SMURF1, ITSN2, COL2A1, SMURF2, RNF20, KLC2, PTDSS1, PSMD12, SELE, KIF13A, IKBKG, ARRB2, MCTP2, ELMOD1, HSPB1, SLC7A5, PLEKHF1, BUB1, EPC1, CRYZL1, HRH1, SMOC1, KRT6A, TMEM63A, LHX4, SPTBN1, BMP6, GRM4, CHST3, PSMD4, GATA1, TGFBR2, KCNN3, IL12RB1, CUL7, MYH3, CACNA1A, NPR1, NDUFA11, SYNE2, RBM41, CAV1, ANTXR2, UBE2B, CDH1, PMAIP1, KCNN2, PRKCZ, LRSAM1, AGL, TPM2, IRX3, AVPR1A, LPIN2, PRPS2, P4HB, HLA-DRB1, FGFR3, SLC7A3, CTNNBIP1, PARN, NOTCH2, MAP4K4, PKHD1, PITX1, SPOP, OPA1, KRAS, ARHGEF10, RIPK1, SEMA5A, CHD7, SH3GLB1, GSR, CDC42, MYOD1, TXN, PTEN, BTD, RARG, MAPK3, SPATA7, RTN4, TARDBP, S100A10, VEGFA, FKRP, KRT16, DDX54, TNFRSF13B, PAF1, MYOC, AKR1D1, TGFB3, VAMP8, VPS37B, RAI1, USP53, OR2H2, TNNI2, F11R, ALDOA, PRKCI, PTPN14, KCNAB1, RAB8A, PDXP, PSMD13, SCNN1D, WDR35, RPS18, CD86, XRCC2, SLC29A3, DLAT, CRAT, RETN, MAP4, NKX3-1, PTPN13, IRS2, MSN, BCL10, SNCA, DNMT3A, TF, PDE7A, LIMK1, HK2, PKD2L1, MDH1, PDGFB, MTHFR, NSUN3, NCK2, NSD1, VCL, SEMA3B, SMAD4, ARRB1, GABRD, SESN2, UBE2T, ATP6AP2, RPS27, RB1, MYH7, PARS2, RUNX3, OGT, PAK2, IRF8, SMARCA4, TBX3, RBM10, HECW2, NOTCH1, ACP2, P2RY6, CLEC4A, ATP6V1E1, PSMB9, SPRR2B, MPL, ARID1B, DOCK6, PLSCR1, ANK1, MMP2, FANCF, NSUN2, MPV17, UCHL5, DYNLRB2, ATR, ASMTL, USP7, IL10, KLF11, PPP2R3C, VCP, SDHC, CAMK2D, ARG1, PDPR, THRA, CAMK1, ARL2, NPM1, CDH23, STAR, DGCR2, PSMA1, NIPBL, PTRH2, HBG2, WAC, CA4, PPP2R5D, CHMP1B, MMP14, DNAJA1, GUCY2F, B2M, RERE, PLAA, ALG14, ALDH18A1, CCND1, UBE2Z, PLCG1, ATP7B, PAIP2, GDAP2, HYCC1, WDR18, SLC43A1, TBCC, MUSK, TMEM38B, LAX1, ZNF614, RIT1, CLSTN2, MS4A1, NDUFC2, SMPD3, TUBGCP6, PKLR, PRIM1, DYRK1A, FGFRL1, MAFB, TIMELESS, PRKCD, PBXIP1, LAP3, CALB1, MYLK2, WNT3, MRPL43, PREX1, LGMN, MEF2C, CST3, CSNK2A1, RAC1, INSL3, SHH, PIGV, AP1S2, NCF4, KCNK5, GAS7, LPIN3, ABCD3, ARL13B, PRAMEF4, PPP3R1, RPL38, ATP8A2, TBX15, PTPN22, TIFA, SLC4A11, PDE6D, BRCA1, KRIT1, LOXL3, CCNB1, NDUFB10, LRRC8A, GTF2E2, ZW10, PRC1, ACTA2, NUP88, ALMS1, SLC1A7, MFAP4, TNFAIP3, SNRPB, SPIRE1, THBD, CA2, ACADM, IL12A, TMEM101, OR5M10, PIGL, PDE6A, BNIP3, UBE3B, HSD3B7, SCNN1G, LEP, CDK5RAP3, AP4S1, MYF6, SCP2, TRPV4, COL1A1, NT5E, DSC3, MRPL11, FANCC, ADAM19, CDK5R1, CAT, CD79B, MGAT1, SCO2, CDKN1B, PDE4B, CD8A, MAPRE2, PCM1, PLEK, ATP12A, PEX3, SLC25A26, OFD1, CCNB2, RAD51C, PLA2G7, PTPN6, NCK1, MYLK, TPP2, SEL1L, DEPDC1B, MME, STAC, NUB1, PAK1, SMO, SRD5A2, WAS, SLC23A2, PORCN, NDST1, SEMA3E, SLIT2, POLR2I, RNF14, ATP1A3, CCR2, TOP2B, TAT, TIAM1, ODF2, KIF14, NOG, SH3PXD2B, CD80, LYZ, RFNG, CXCR4, PPP1R8, SYNJ1, TBCD, TSPYL5, ARX, LMX1B, PSMD11, PTPRJ, TRMU, NDRG4, BCORL1, DST, GNAQ, C5AR1, MDM2, BAG3, TNFRSF1B, FANCA, RAB1A, RPL26, PDP2, ERCC2, TP53, SREBF1, MAFG, COL20A1, ATP8B1, DYRK3, IVD, SMARCE1, RPL5, KDR, PLK1, TAF3, NFYC, PBX3, ITCH, TRIM8, KIFC1, BMPR1A, RAP1A, ANKRD11, RFWD3, APRT, FUS, PRR7, SREBF2, BTRC, CSF1R, LIG4, CHFR, POMP, GRIP2, SOD2, BMP7, SFRP1, ACADVL, IFT80, VCAM1, CNBP, TPI1, COL11A2, FRAS1, ALG9, RAB27A, ISG20, PRKCE, UBE2A, ATN1, CASP10, DYNLL1, HCN1, HIP1, RPL18, ATP2B1, ACTL6B, ELOVL5, RBM20, TRH, TREM2, N4BP1, LCOR, CCRL2, PLA2G3, RRAS, PDCD1, PIGR, WDR26, CNOT2, EXT1, KLHL3, PPAT, NTF3, PRLR, BCL2, PEX5, IRAK2, EIF2S2, FSCN1, MAD1L1, FOXP3, GALT, ITGB2, NDN, USP28, PPARG, INSR, SAMD9, MAP1B, AKT1, RTP4, DOCK10, DCHS1, TGM1, CEP63, ZC3H11A, NUP93, RPS6KA3, PLVAP, SERPINB7, NMI, ANXA8L1, UNC5C, SLA2, KMO, PIK3CA, SEH1L, APP, NPPC, RPS6KB1, ADAM17, SLC45A3, WNT5B, HSPA6, WNT2, ALDOB, GAL, PTK7, CLDN18, SPTA1, IFT57, AMACR, ZIC2, NEDD9, KCNA1, CFB, NDUFS1, ITGB1, PLN, NTRK2, ZDHHC16, TBC1D23, DUSP6, TFDP2, DNAJC19, HMGB3, CASP3, MAD2L2, RAP1B, GMFG, HIRA, KCNB1, IDH3A, EDA, NEDD4, NTRK3, HESX1, ZC3H12A, RIN2, SFRP2, MAP3K7, SLC8A1, WDR75, SLK, JAM2, KLHL22, PDGFRB, MIB1, RPSA, MTMR6, KRT18, ATP2B3, AGRN, HUWE1, IRF4, CIC, TICAM1, METTL3, ABCB11, P2RX7, MECP2, NLRP3, PKP1, SDHA, POMC, DLST, RPL6, PHIP, TIMM22, PIP, MRPS16, YWHAH, DNM1L, LZTR1, GDF15, STUB1, PSMB1, CYP4F11, YWHAE, COX6A1, AHR, NHERF1, MAD2L1BP, CD40LG, PPP2R1A, SH3KBP1, CD1E, WNK1, MED9, TSEN34, STIL, AP1G2, CAPZA2, TIMM8A, PHF21A, WIPF1, NUP43, CRB1, AQP2, XYLT1, BCAS3, LRP1, MLLT6, COL6A2
